Paper: PMC5899659
Gene lists read by software from the paper's tables and supplementary files (Rummagene). Names were converted to human gene symbols, whatever the organism studied; row order is not kept.

Column: v1.xml-Table_2-Unnamed_0
Genes (15): ICAM1, MPO, NTF4, CCL5, VEGFA, PIGF, CRP, MMP9, IL6, IL6R, TNFRSF1A, TNFRSF1B, BDNF, IGFBP1, EPO

Column: v1.xml-Table_3-Unnamed_0; v1.xml-Table_4-Unnamed_0
Genes (8): EPO, CCL5, BDNF, NTF4, IL6R, MMP9, VEGFA, PIGF
